Paper: PMC11188427
Source: Rummagene, which extracts columns of genes from supplementary tables. Genes are given as human symbols even where the study used another organism, and not in the table's order.

Column: DataSheet1.docx-0-Gene
Genes (40): WIZ, DVL1, PITX1, PLAG1, DKK1, CYP4F22, WNT5A, CELSR1, AKAP8L, ISL1, TP63, AR, MAMLD1, GLI3, IHH, WNT6, LRP6, WNT10A, ALX4, BMP10, SHOX, WNT2B, FGF8, OTX1, LZTR1, SYDE1, CELSR3, UPB1, WNT11, CASP14, BRD4, BMP4, SHH, CRKL, WNT3, NOC2L, EFNB1, MSX1, THAP7, SLC20A1
